Gene lists read by software from the paper's tables and supplementary files (Rummagene). Names were converted to human gene symbols, whatever the organism studied; row order is not kept.

Genes (95): ACD AK3 ALDOC ALOX12B ATP5IF1 ATRIP BEX4 BOLA3 C1orf216 CCDC186 CCNJ CERS6 CIMIP2B CISD1 COMMD4 COPS6 CYP2C9 DCAF5 DELE1 DEXI DGCR6L DNASE1L1 DUSP28 DYNLL2 EHMT2 ELAC2 FBL FBXO44 FBXW4 FXYD7 GABPB1 GATA3 GNB1L GUCY1A1 GYS1 HLA-A HNRNPUL2 IFI16 JADE2 KCNIP3 LHX8 LIMS2 LRRC20 LSMEM1 LTB LYN MEI1 MRPL11 MT1F MTFP1 MUC20 NOL7 NSMCE1 OR1S1 OR8S1 PAF1 PAFAH1B3 PCDH12 PECR PELP1 PIN1 PLCB3 PLXNA3 PMM1 POLR3H PRAMEF11 RAB27A RAB6B RAD51C SATL1 SERPINE1 SESTD1 SGF29 SLC5A12 SLFN12 SPACA7 SPAG7 SPRYD7 SRF SRSF5 SSRP1 ST3GAL5 STXBP6 TBC1D8 TCEA2 TCEAL3 TCF7L2 TEX264 THAP11 TMEM187 TMEM222 TRAF3IP2 TSR2 TTLL4 ZDHHC9
Column: Table_2.xlsx-Annotation-MyList; Table_2.xlsx-Annotation-Gene_Symbol
Caption: and ZNF577 transcription factors (Figure 5D). The full list of genes is shown in **Supplementary Table 2**  Click here for additional data file

Genes (130): ABCC4 ACER2 ANGPT1 ANKRD55 ANKRD61 ARMC3 ASAP2 ATL1 ATP1A4 AVPR1A B4GALT6 BEND2 CA13 CALD1 CAVIN2 CDC14B CHST4 CLEC1B COL4A3 CORIN CRH CTNNAL1 DAB2 DENND2C DEPDC1 DNM3 EFHC2 EIF4E ELOVL7 ENKUR ENOX1 ERVW-1 F13A1 FAM209A FAM81B FRMPD1 GET1 GGTA1 GPRIN2 GRB14 GRHL1 GUCY1A1 GUCY1B1 HAS2 HEMGN HSD17B3 HSPA4L IFNA2 IFRD1 IFT81 IGF2BP2 IGF2BP3 ITGA2 KITLG KLHDC1 KRT1 KRTAP9-3 LANCL3 LGALSL LIMS1 LOX LPA LPAR4 LRRC74B LSMEM1 MAPK10 MBOAT2 MCU MFAP3L MMD MMRN1 MYCT1 MYLK NCKAP1 NEXN NFIB NKAIN2 NLK NPTN OPHN1 OR2A5 OR2G3 OR2L13 OR4D9 P2RY1 P2RY12 PCDH18 PDE5A PGLYRP3 PGRMC1 PIP4P2 PKHD1L1 PLCH1 PLOD2 PMS2 POM121L2 PRKAR2B PROS1 PTK2 RAB27B RAB3C RAD21L1 RBMS2 RGS13 RGS18 RNF11 RSU1 SH3BGRL2 SIRAL2 SLFN14 SNRPD3 SSX2IP STOM SULT1C4 TGFB2 THBS1 THRB TM2D2 TMEM100 TMEM236 TMEM50A TNFSF4 TPM1 TPM4 TRHDE TSC22D1 VCL VEPH1 VKORC1L1 ZC3HAV1L
Column: Table_4.xlsx-Annotation-MyList; Table_4.xlsx-Annotation-Gene_Symbol
Caption: of transcription 4 (STAT4) (Figure 7D). The full list of genes is shown in **Supplementary Table 4**  Click here for additional data file

Genes (787): ABCC3 ABLIM3 ACAA2 ACOT4 ACP6 ACP7 ACSS3 ACTR6 ACYP2 ADAMTS1 ADARB1 ADCY3 ADD2 ADGRD1 ADGRE2 ADGRE3 ADGRF1 ADGRG3 ADO ADTRP AFG2B AGER AGK AKAP19 AKAP5 AKNAD1 AKR1C3 ALDH1A1 ALDH5A1 ALDH6A1 ANGPT1 ANK1 ANK3 ANKDD1A ANKRD30A ANKRD34B ANKRD34C ANO5 ANTXRL ANXA9 AOC3 AP1G2 APCDD1 APOBR AR ARG2 ARHGAP18 ARHGAP22 ARID3B ARL4D ARMC10 ARPC3 ASCC1 ASCL2 ASIC2 ASTN1 ASXL1 ATG16L2 ATP23 ATP5F1A ATP6AP2 ATP6V0D2 ATP7B AURKB AZIN2 B3GALT5 BBS12 BCAS3 BCL6 BEND2 BHLHE41 BLK BMP6 BMP8B BPGM BTBD16 BTF3L4 C15orf61 C1orf198 C1orf87 C22orf31 C2orf76 C3 C4orf17 C4orf46 C6orf141 CA12 CA8 CABCOCO1 CABP4 CABP5 CACNA2D1 CACYBP CADM4 CALCOCO2 CAMK1G CARTPT CAVIN2 CBX1 CBY2 CCDC28A CCDC3 CCDC38 CCDC69 CCHCR1 CCL18 CCR2 CCR3 CCSER1 CCT5 CCT6B CD180 CD244 CD5L CD83 CDC14B CDC26 CDH4 CDH6 CDK11B CDKN1A CDO1 CEACAM1 CEACAM3 CEP76 CES3 CFAP144 CFAP161 CFAP20DC CGNL1 CHI3L1 CHMP4C CIB3 CLEC4E CLEC6A CLIC1 CNBP CNGA2 CNGB3 CNIH3 CNKSR2 CNKSR3 CNNM2 CNOT10 CNTNAP2 COBLL1 COL10A1 COL4A4 COLGALT2 COMMD1 COMMD2 CRACDL CRB1 CRTAM CRYGC CSHL1 CSTF2T CTDSPL CTLA4 CTXN3 CWF19L1 CXCL3 CXCL5 CXCR2 CYB5D1 CYB5R5 CYP1B1 CYP2C9 CYP2E1 CYP4Z1 DAB2 DCSTAMP DCUN1D3 DDAH1 DDIT3 DEFB1 DENND2C DGKB DGKK DHX32 DIXDC1 DMD DNAAF5 DNAJA1 DNAJA2 DNAJC15 DNAJC5B DNAJC9 DNAL1 DNM1 DNM3 DOC2B DPY19L2 DRC3 DSP DTNB DUSP12 E2F5 EAF2 ECI2 EDDM3A EEF1AKMT1 EFCC1 EGFR EGLN3 EIF2S3B EIF3M ELMO1 ELOVL3 EMC7 EML6 ENAM ENKUR ENOPH1 ENOSF1 ENY2 EPHA3 ERICH1 ETF1 EYA4 F11 FAH FAHD2A FAM209A FAM81B FAT4 FAXDC2 FBXO33 FBXW8 FCER1A FCRL2 FERMT2 FGF14 FGF2 FGFRL1 FHL1 FNBP1L FNDC7 FOXR2 FTH1 FYB2 GARRE1 GARS1 GAS2 GATA1 GATA2 GCM1 GDI1 GFI1B GHITM GJB4 GLI3 GLRX3 GLYATL2 GMPR GNAL GNAZ GNPNAT1 GP1BA GP6 GP9 GPAT3 GPER1 GPN1 GPR135 GPR18 GPR34 GRAP2 GRB10 GRB14 GRHL1 GRIK4 GRPR GSDMB GSTA4 GUCY1B1 GVQW3 H2AC13 H2BC12 H2BC21 HCAR2 HCAR3 HCN3 HDC HDDC2 HEATR3 HEBP2 HEMGN HENMT1 HEPACAM2 HEY2 HIBADH HLA-DMA HOMER2 HOXA6 HOXB4 HPGDS HPS4 HPX HRH4 HSD17B1 HSD17B11 HSD17B3 HSPA5 HTATIP2 HTR1F IER3 IFNA16 IFT52 IFT70A IGF2BP2 IGF2BP3 IGSF9B IL13 IL17RB IL33R IL9R ILDR1 INIP INTU IQCN ITGA10 ITGB8 JAM3 JHY KARS1 KCNJ1 KCNJ9 KCNK17 KCNQ4 KCNV1 KHDC3L KIT KLF8 KLHDC1 KLHDC7A KLHDC8A KLRF1 KPNA7 KRT12 KRT23 KRT40 KRTAP10-4 KRTAP10-8 KRTAP11-1 KRTAP12-3 KRTAP21-1 KRTAP4-5 KSR1 LAMTOR5 LCN2 LCN8 LCTL LEFTY1 LETM2 LGALS2 LGALSL LIF LIPH LIPT1 LMNA LONRF3 LPAR4 LRR1 LRRC10 LRRC34 LUM LY6G6C LYPD1 MAGEA11 MAGEA8 MAP2K4 MAP3K7CL MATCAP2 MAX MCMBP MDGA1 ME3 MEAF6 MED12L MED8 MEMO1 MET METTL27 MFAP3L MGAT2 MGP MGST1 MICA MIS18A MISO1 MMD MMP26 MMS19 MOB1B MORC1 MPIG6B MPL MROH8 MRPL22 MRPL3 MRPL30 MRPL58 MS4A2 MS4A3 MSR1 MSRB3 MT1M MT2A MTHFD1L MTHFD2 MTURN MUC15 MUC21 MXRA7 MYCT1 MYF6 MYL9 MYLK MYO10 MYO16 MYO19 NAV1 NBR1 NCK2 NDUFA10 NEK10 NEK5 NFIB NFKBIZ NIBAN1 NIP7 NKAIN2 NKAPD1 NLGN3 NLGN4Y NPR2 NRG1 NRG4 NRGN NRIP3 NRK NTRK1 NTSR1 NUDT11 NUP50 NUTM1 NXPE1 OAZ3 OBP2A ODAD1 OR13C8 OR13G1 OR14C36 OR1J2 OR1L4 OR1N2 OR1Q1 OR2A5 OR2K2 OR2T11 OR4C46 OR4C6 OR4E2 OR4P4 OR51A4 OR51E2 OR52B2 OR52E2 OR52R1 OR56A4 OR6F1 OR6V1 OR7C1 OR7D4 OR7G1 OR8B12 OR8G1 OSBP OSBPL10 OTOGL OTUD7B OXTR P2RX1 P2RY10 P2RY12 PACC1 PADI2 PAFAH1B2 PAPSS1 PBX1 PCDH20 PCDHB1 PCDHB14 PCGF5 PCMT1 PCNA PCP4 PCSK6 PCYT1B PDE3A PDE5A PDE8B PDGFC PDIA6 PDLIM1 PDZD9 PEAR1 PEX19 PEX5 PF4 PFKFB1 PGBD2 PGLYRP3 PGRMC1 PHC1 PHF24 PHOX2B PIGO PIGW PIMREG PITPNC1 PLA2G7 PLAC8L1 PLAGL2 PLCH1 PLEKHB2 PLEKHM3 PLET1 PLOD2 PMS2 POMC POU2AF1 POU2F2 POU5F2 PPM1N PPT1 PRDM15 PRDX6 PRG2 PRG4 PRKAG1 PRKCSH PRKG1 PRPS2 PRUNE2 PSMA1 PSMA6 PSMB1 PSMB6 PSMC1 PSMD7 PTGIR PTK2 PTP4A3 PTPRF PVALB QNG1 QRFPR RAB11A RAB27B RAB6B RAD1 RAD51AP1 RAD51C RASSF3 RBBP9 RBFOX2 RBM14 RBM8A RBMS2 RBPMS2 RCN1 REC8 REG3A RGS17 RGS18 RGS9BP RHBDD1 RHD RHEX RNF11 RNF113A RNF207 RNF8 ROBO3 ROGDI RP1L1 RPL10 RPL22L1 RPL27A RPL34 RPL7L1 RPS23 RPS27A RPS27L RPS3A RRAGC RRP1B RSU1 RTCB RUFY1 RXFP2 RXFP4 RYR3 S100P SAXO2 SCCPDH SCFD2 SCN7A SCRG1 SDC2 SDHAF4 SEC61G SELP SERPINA3 SERPINB10 SERPINB2 SERPINB6 SERPINB8 SERPINB9 SERPIND1 SERPINE2 SFRP1 SFTA2 SGIP1 SH3BGRL2 SH3RF2 SH3TC2 SHTN1 SIGLEC6 SIRAL1 SIRAL2 SLAMF9 SLC13A5 SLC18A2 SLC22A24 SLC22A4 SLC24A1 SLC25A51 SLC27A6 SLC34A3 SLC51A SLC66A3 SLC8A3 SLFN14 SMIM14 SMIM5 SMOC2 SMOX SMPDL3A SNRPB2 SNX27 SNX9 SOAT2 SPACA6 SPANXN5 SPARC SPATA22 SPOCD1 SPRR1B SPRY1 SPSB1 SRD5A3 SRGAP1 SRP14 SRP68 SRPX2 SSX1 ST6GALNAC4 ST7L STARD3NL STARD5 STK36 STON2 STOX1 STRAP STX1A SUCNR1 SVIP SYNE3 SYT13 TAF13 TAF7 TAGLN TAL1 TBC1D10C TBC1D8 TCEAL8 TCN1 TDRD1 TDRD9 TENT4A TFAP2B TGFB1I1 THNSL2 THRB TIGD2 TIGIT TMEM126A TMEM128 TMEM167B TMEM204 TMEM229A TMEM230 TMEM40 TMEM50A TMEM51 TMEM59 TMEM71 TMEM87A TMPRSS4 TNFRSF9 TNFSF4 TNNT3 TOM1L1 TPM1 TPM2 TPT1 TRAPPC9 TREML1 TREML4 TREX2 TRIM40 TRIM51 TRIO TRIP10 TRPC4 TRPC6 TSC22D1 TSPAN9 TSPYL5 TTC1 TTC12 TTC32 TTC7B TTC9 TUBA8 TUBB1 UCP2 UPK2 UPK3B UQCRC2 UTP14A UTS2 UTS2B VAC14 VAMP3 VARS2 VCL VHLL VIL1 VNN2 VWA3B VWDE WASF1 WASF3 WBP11 WDFY4 WDR4 WFDC9 WWOX XK XTBD1 YEATS4 ZBED8 ZFP57 ZFPM2 ZG16B ZKSCAN2 ZKSCAN5 ZNF154 ZNF250 ZNF334 ZNF385D ZNF436 ZNF443 ZNF552 ZNF623 ZNF641 ZNF669 ZNF705A ZNF709 ZNF774 ZNF804B ZNF830 ZXDC
Column: Table_1.xlsx-P_Value_less_than_0_05-symbol
Caption: (WGCNA) to explore gene modules of interest. The full gene list is shown in **Supplementary Table 1**  Click here for additional data file

Genes (145): ABLIM3 ACSS3 ADD2 ADTRP AKR1C3 ALDH1A1 ANKRD30A ANO5 ANXA9 AOC3 AR ARG2 ATP6V0D2 BCL6 BMP6 C22orf31 CA8 CAVIN2 CBY2 CCHCR1 CCT5 CDH6 CES3 CNIH3 CTDSPL CTLA4 CXCL5 CXCR2 CYB5D1 DCUN1D3 DNAJA2 DNAJC9 DNM3 DSP EMC7 FBXW8 FGF14 GFI1B GHITM GJB4 GNAZ GPN1 GPR135 GRAP2 GRB10 GRPR GSTA4 H2BC12 HCAR3 HDC HDDC2 HEBP2 HPGDS HSD17B3 HTR1F KHDC3L KRT40 KRTAP12-3 KRTAP21-1 KRTAP4-5 LMNA LPAR4 LRR1 LUM MAP3K7CL MAX MFAP3L MICA MIS18A MMD MROH8 MS4A2 MSR1 MYLK MYO16 NCK2 NEK5 NFKBIZ NKAIN2 NRG1 NRG4 ODAD1 OR1L4 OR1N2 OR1Q1 OR2K2 OR56A4 OR6V1 OXTR PAFAH1B2 PBX1 PDZD9 PGRMC1 PIMREG PPM1N PSMC1 PTK2 PTP4A3 RAD51C RBM8A RCN1 REG3A RGS9BP RHD RHEX RPL22L1 RRAGC RSU1 SCCPDH SCRG1 SDHAF4 SERPINB6 SH3TC2 SIGLEC6 SIRAL2 SLC24A1 SLC66A3 SOAT2 SPANXN5 SPARC SPOCD1 SRD5A3 SRP14 STON2 STOX1 SUCNR1 TAF7 THNSL2 TMEM230 TPT1 TRPC6 TTC1 TTC9 TUBB1 UCP2 VARS2 VIL1 VNN2 VWDE YEATS4 ZFP57 ZFPM2 ZG16B ZNF705A ZNF804B
Column: Table_1.xlsx-P_Value_less_than_0_01-symbol
Caption: (WGCNA) to explore gene modules of interest. The full gene list is shown in **Supplementary Table 1**  Click here for additional data file

Genes (205): ABHD2 ACTR1A ADAT1 ADGRG5 AFTPH AKAP11 ALKBH1 ALKBH6 ANAPC15 ANAPC2 ANKRD18A APEX2 ASH1L ASPSCR1 ATG9A ATP13A2 ATRX BAK1 BLOC1S1 C8orf33 CBX4 CCDC71L CFDP1 CFL1 CGGBP1 CHCHD3 CHD6 CHEK1 CHORDC1 CLN6 COG7 COQ8B CORO1A COX10 COX6B1 CPSF6 CRCP CTDSP2 CTNNBL1 CUL1 CYC1 DAPK3 DCTN1 DDTL DDX49 DDX6 DNAJA1 DNPEP DOK2 DPP3 DTX2 EDNRB EMP3 ERAL1 ESF1 EXT2 F8A2 FLI1 FPGS FRA10AC1 GALNT11 GBA2 GLS GNB1L GNB2 GNPDA1 GPAA1 GPAT4 GPATCH11 GPI GPN2 GPR146 GRAMD1A GSDMD GTF2F1 GTF3C5 H1-10 HCAR3 HEXA HK1 HLA-DPB1 HLA-F HRNR IDH2 IDH3B IFI16 IFI35 IFITM3 IFT27 IL10RB IST1 ITPR1 KAT5 KCTD2 KIAA2013 KLC1 KRT5 LGMN MAP2K2 MAP3K14 MAP3K7 MCM2 MED27 MEF2D MFSD12 MIEN1 MON1A MOV10 MPHOSPH10 MRM1 MSL3 MYG1 NDUFA13 NDUFS3 NECAB3 NEFH NOMO1 NOP2 NR0B2 NR2C1 NUDC OTUB1 PAF1 PDE6B PDXP PHF19 PHKG2 PI4K2A PIN1 PITPNM1 PLD4 PLEKHM2 POLA2 POLR2D PPM1G PRDX5 PRKAB1 PROC PSENEN R3HCC1 RASA2 RB1CC1 RBM10 RBM42 RBMXL1 RHOC RIC8A RNH1 RNPS1 RSBN1L RXRB SAC3D1 SARS1 SF3B2 SFXN4 SIRT2 SKIC2 SLC33A2 SLC35A4 SLC38A2 SMARCA2 SMG9 SMPD3 SNAI3 SNRPA SPHK2 ST3GAL4 STARD10 STIM1 STK38 STUB1 STX18 STX5 SUPV3L1 TARBP2 TAX1BP1 TBC1D20 TIMM22 TIPIN TMEM62 TMEM94 TNIP2 TPD52L2 TRAP1 TRIM11 TTC4 TWNK TXNRD2 UBR7 UBXN6 UCK1 URI1 UTP14A VPS39 ZBTB1 ZC3H11A ZNF155 ZNF23 ZNF282 ZNF483 ZNF511 ZNF644 ZNF672 ZNF676 ZNF793
Column: Table_3.xlsx-Annotation-MyList; Table_3.xlsx-Annotation-Gene_Symbol
Caption: and ZNF507 transcription factors (Figure 6D). The full list of genes is shown in **Supplementary Table 3**  Click here for additional data file

Genes (424): ABCC4 ABHD2 ACD ACER2 ACTR1A ADAT1 ADGRG5 AFTPH AK3 AKAP11 ALDOC ALKBH1 ALKBH6 ALOX12B ANAPC15 ANAPC2 ANGPT1 ANKRD18A ANKRD55 ANKRD61 APEX2 ARMC3 ASAP2 ASH1L ASPSCR1 ATG9A ATL1 ATP13A2 ATP1A4 ATP5IF1 ATRIP ATRX AVPR1A B4GALT6 BAK1 BEND2 BEX4 BLOC1S1 BOLA3 C1orf216 C8orf33 CA13 CALD1 CAVIN2 CBX4 CCDC186 CCDC71L CCNJ CDC14B CERS6 CFDP1 CFL1 CGGBP1 CHCHD3 CHD6 CHEK1 CHORDC1 CHST4 CIMIP2B CISD1 CLEC1B CLN6 COG7 COL4A3 COMMD4 COPS6 COQ8B CORIN CORO1A COX10 COX6B1 CPSF6 CRCP CRH CTDSP2 CTNNAL1 CTNNBL1 CUL1 CYC1 CYP2C9 DAB2 DAPK3 DCAF5 DCTN1 DDTL DDX49 DDX6 DELE1 DENND2C DEPDC1 DEXI DGCR6L DNAJA1 DNASE1L1 DNM3 DNPEP DOK2 DPP3 DTX2 DUSP28 DYNLL2 EDNRB EFHC2 EHMT2 EIF4E ELAC2 ELOVL7 EMP3 ENKUR ENOX1 ERAL1 ERVW-1 ESF1 EXT2 F13A1 F8A2 FAM209A FAM81B FBL FBXO44 FBXW4 FLI1 FPGS FRA10AC1 FRMPD1 FXYD7 GABPB1 GALNT11 GATA3 GBA2 GET1 GGTA1 GLS GNB1L GNB2 GNPDA1 GPAA1 GPAT4 GPATCH11 GPI GPN2 GPR146 GPRIN2 GRAMD1A GRB14 GRHL1 GSDMD GTF2F1 GTF3C5 GUCY1A1 GUCY1B1 GYS1 H1-10 HAS2 HCAR3 HEMGN HEXA HK1 HLA-A HLA-DPB1 HLA-F HNRNPUL2 HRNR HSD17B3 HSPA4L IDH2 IDH3B IFI16 IFI35 IFITM3 IFNA2 IFRD1 IFT27 IFT81 IGF2BP2 IGF2BP3 IL10RB IST1 ITGA2 ITPR1 JADE2 KAT5 KCNIP3 KCTD2 KIAA2013 KITLG KLC1 KLHDC1 KRT1 KRT5 KRTAP9-3 LANCL3 LGALSL LGMN LHX8 LIMS1 LIMS2 LOX LPA LPAR4 LRRC20 LRRC74B LSMEM1 LTB LYN MAP2K2 MAP3K14 MAP3K7 MAPK10 MBOAT2 MCM2 MCU MED27 MEF2D MEI1 MFAP3L MFSD12 MIEN1 MMD MMRN1 MON1A MOV10 MPHOSPH10 MRM1 MRPL11 MSL3 MT1F MTFP1 MUC20 MYCT1 MYG1 MYLK NCKAP1 NDUFA13 NDUFS3 NECAB3 NEFH NEXN NFIB NKAIN2 NLK NOL7 NOMO1 NOP2 NPTN NR0B2 NR2C1 NSMCE1 NUDC OPHN1 OR1S1 OR2A5 OR2G3 OR2L13 OR4D9 OR8S1 OTUB1 P2RY1 P2RY12 PAF1 PAFAH1B3 PCDH12 PCDH18 PDE5A PDE6B PDXP PECR PELP1 PGLYRP3 PGRMC1 PHF19 PHKG2 PI4K2A PIN1 PIP4P2 PITPNM1 PKHD1L1 PLCB3 PLCH1 PLD4 PLEKHM2 PLOD2 PLXNA3 PMM1 PMS2 POLA2 POLR2D POLR3H POM121L2 PPM1G PRAMEF11 PRDX5 PRKAB1 PRKAR2B PROC PROS1 PSENEN PTK2 R3HCC1 RAB27A RAB27B RAB3C RAB6B RAD21L1 RAD51C RASA2 RB1CC1 RBM10 RBM42 RBMS2 RBMXL1 RGS13 RGS18 RHOC RIC8A RNF11 RNH1 RNPS1 RSBN1L RSU1 RXRB SAC3D1 SARS1 SATL1 SERPINE1 SESTD1 SF3B2 SFXN4 SGF29 SH3BGRL2 SIRAL2 SIRT2 SKIC2 SLC33A2 SLC35A4 SLC38A2 SLC5A12 SLFN12 SLFN14 SMARCA2 SMG9 SMPD3 SNAI3 SNRPA SNRPD3 SPACA7 SPAG7 SPHK2 SPRYD7 SRF SRSF5 SSRP1 SSX2IP ST3GAL4 ST3GAL5 STARD10 STIM1 STK38 STOM STUB1 STX18 STX5 STXBP6 SULT1C4 SUPV3L1 TARBP2 TAX1BP1 TBC1D20 TBC1D8 TCEA2 TCEAL3 TCF7L2 TEX264 TGFB2 THAP11 THBS1 THRB TIMM22 TIPIN TM2D2 TMEM100 TMEM187 TMEM222 TMEM236 TMEM50A TMEM62 TMEM94 TNFSF4 TNIP2 TPD52L2 TPM1 TPM4 TRAF3IP2 TRAP1 TRHDE TRIM11 TSC22D1 TSR2 TTC4 TTLL4 TWNK TXNRD2 UBR7 UBXN6 UCK1 URI1 UTP14A VCL VEPH1 VKORC1L1 VPS39 ZBTB1 ZC3H11A ZC3HAV1L ZDHHC9 ZNF155 ZNF23 ZNF282 ZNF483 ZNF511 ZNF644 ZNF672 ZNF676 ZNF793
Column: Table_5.xlsx-Annotation-original_id; Table_5.xlsx-Annotation-Gene_Symbol
Caption: left ventricular remodeling, and uncontrolled hypertension. The full list of genes is shown in **Supplementary Table 5**  Click here for additional data file

Paper: PMC9582241
